Paper: PMC10746608 (part 18 of 37)
Source: Rummagene, which extracts columns of genes from supplementary tables. Genes are given as human symbols even where the study used another organism, and not in the table's order.

Column: 427_2023_709_MOESM4_ESM.xlsx-SOX2_targets_enrichment-Unnamed_32
Caption: goal, we first performed enrichment analyses on the lists of the known targets of **4**  Supplemental data file 4. GO analyses of TFs KLF4, MITF, NR3C1, and SOX2. (XLSX 2673 kb)
Genes (227): ADAM17, ADAM19, ADAMTS16, ADCY7, AGO4, AGTR1, ALB, ANAPC4, ANAPC5, ARAP1, ARHGEF1, ARHGEF12, ARHGEF18, ARHGEF3, ARHGEF4, ASH1L, ATM, ATP6AP1, ATP6V1G1, AXIN1, AXIN2, B4GALT4, BCL2L1, BCL3, BMX, CACNA1B, CACNA2D1, CACNB4, CCL20, CCNA2, CCNB1IP1, CCNE1, CD2AP, CD8A, CDC25A, CDH12, CDH15, CDKN2B, CDS1, CENPO, CEP72, CHMP4B, CISH, CLDN12, CLDN14, CLDN3, COL2A1, COL4A1, CSNK2A1, CSNK2A2, CSTF1, CTBP2, CTNNB1, CUL1, CXXC4, DAAM1, DAB1, DDIT4, DDX5, DHCR7, DHDDS, DIAPH3, DKK1, DLC1, DLX5, DNM1, DNM2, DOK5, DVL2, EGFR, EIF4E1B, ERBB3, ERCC2, EREG, F2R, FANCD2, FARP2, FASN, FBXO11, FBXW11, FGF10, FGF14, FGFR2, FKBP4, FOS, FOXG1, FOXL2, FOXO3, FTL, FZD8, FZD9, GAD1, GADD45A, GADD45B, GADD45G, GCK, GRK6, HACD1, HBEGF, HDAC1, HGF, HLA-G, HOXB1, HPCAL1, IFNG, IGFBP2, IL10, IL17RD, IL6, INHBB, IQGAP1, ITGA3, ITPR1, ITPR2, ITPR3, KAT2B, KDELR2, KIT, LAMA4, LARP1, LATS2, LYN, LYZ, MAOB, MAPK10, MAPK8IP2, MAPKAPK5, MAX, MCM3, MED26, MED27, MET, MLH1, MSH5, MTHFD2, NANOS3, NCOA3, NEDD4, NFIX, NGEF, NINJ2, NLK, NOTCH1, PAK1, PARD3, PARP2, PDE1A, PDGFA, PDGFB, PELI3, PER3, PFKFB3, PFN1, PFN2, PIK3CA, PIK3R1, PIK3R2, PIK3R3, PLCB1, PLCB4, PLCL2, PLEKHG1, POT1, PPARA, PPARD, PPARG, PRKAR1A, PRKAR1B, PRKCA, PRKCI, PRKCQ, PRKCZ, PRKDC, PSMD11, PTPN13, RAB7B, RACGAP1, RAD21, RAF1, RAPSN, RASGRP1, RASGRP3, RBL2, RHOA, RNASEH2A, RNMT, RPL23, RPL39, RPS11, RUNX1, RUNX2, SAP30, SCN10A, SEMA4A, SHC1, SHC3, SHC4, SKIL, SLC1A1, SLC1A3, SMAD2, SMAD7, SPTBN1, SQSTM1, SRC, SSH1, STAT3, STAT5A, STIM2, TBL1XR1, TCF7, TFAP2C, TGFA, TGFBR3, TMED10, TMEM259, TP53, TRAF6, TRIB1, UBC, UNC5A, VAV2, WNT3, WNT8A, ZFP36L2, ZNF273, ZW10

Column: 427_2023_709_MOESM4_ESM.xlsx-SOX2_targets_enrichment-Unnamed_33
Caption: goal, we first performed enrichment analyses on the lists of the known targets of **4**  Supplemental data file 4. GO analyses of TFs KLF4, MITF, NR3C1, and SOX2. (XLSX 2673 kb)
Genes (233): ABL2, ACSL6, ACTN1, ACTN4, ADAM17, ADAMTS15, ADAMTS19, ADCY2, ADCY4, AGO1, AGO4, AGTR1, ANAPC4, ANAPC5, APC, APPBP2, ARHGEF1, ARHGEF12, ARID1A, ATF6, AXIN1, AXIN2, BEX3, BLVRB, BTK, CAMK2B, CASQ2, CAV1, CCNG1, CD44, CD79A, CDC25B, CDC42EP3, CDH10, CDH18, CDK17, CDK2, CDK6, CDK8, CEBPD, CLDN14, CLDN19, CLDN6, CLDN7, CLDN8, COL1A2, COL4A2, CPT1A, CREBBP, CTDSP1, CTNNA1, CTNNB1, CUL1, CUL2, CXXC4, CYP1A1, DDIT4, DHX38, DNAAF3, DNM1, DNM3, DUSP6, EFNA5, EGF, EPHB1, ERBB3, ERBB4, EREG, ETHE1, F2R, FGF17, FGFR1, FKBP1A, FOS, FOXO1, FREM2, FZD8, FZD9, GAB1, GAP43, GAS6, GATA3, GNAO1, GNB5, GNG12, H2BC3, H4C1, HBP1, HDAC1, HDAC4, HGF, HKDC1, HSP90AA1, IL6ST, INHBA, ITGB3BP, ITPR1, ITPR2, KAT2B, KAT6A, KCNQ2, KDELR2, KLK3, LAMA3, LAMA4, LATS2, LCK, LEF1, LLGL1, LMO4, LRP5, MAF, MAGED1, MAML3, MAOA, MAP2K6, MAPK1, MAPK8IP1, MAPK9, MAPKAP1, MAPKAPK3, MED29, MFNG, MGST2, MLH1, MRPL24, MTMR1, MTMR2, NCOR2, NEDD4L, NFE2L2, NKD1, PALM2AKAP2, PARD3, PCK2, PDGFA, PDPK1, PFN2, PHLPP2, PIK3C3, PIK3CA, PIK3R1, PIK3R2, PIK3R3, PIP5K1A, PLCB4, PLCG2, PLK2, POLR1D, PPARA, PPARD, PPP1R3D, PRKAR1A, PRKCA, PRKCE, PRKCH, PRKCZ, PSMF1, PTK2, PTPN6, RAB7B, RAD50, RAF1, RANGAP1, RASA1, RASGRP3, RBL2, RECQL, RFX5, RGS16, RHOB, RHOF, RHOQ, RIN3, ROR1, RPL21, RPL22, RPS10, RRAGA, RRAGC, RRAS, RRN3, SAP30, SCD, SEMA6A, SERBP1, SERPINB5, SF3B3, SGK1, SHC1, SHC3, SHC4, SIK1, SKP2, SLC1A4, SLC26A2, SLC43A1, SMAD1, SMAD2, SMARCD3, SNX3, SQSTM1, SRC, SRFBP1, STARD8, STAT1, STAT3, TBC1D1, TBL1XR1, TBXT, TCF7, TERF2IP, TET1, TFAP2A, TFAP2D, TGFBR2, TLR4, TNKS, TP53, TP53BP2, TPM1, TRAF6, TXNIP, UBE2E1, VANGL1, VAPB, VAV2, VEGFA, WNT11, WNT7A, ZFP36L1, ZFPM1, ZW10

Column: 427_2023_709_MOESM4_ESM.xlsx-SOX2_targets_enrichment-Unnamed_34
Caption: goal, we first performed enrichment analyses on the lists of the known targets of **4**  Supplemental data file 4. GO analyses of TFs KLF4, MITF, NR3C1, and SOX2. (XLSX 2673 kb)
Genes (219): ABCB1, ACACA, ACSL5, ADAM15, ADAM17, ADAMTS19, ADCY1, AGO1, AKT1S1, ALDH3A2, ALDH4A1, ANAPC5, ANK3, ANLN, ARHGEF1, ARHGEF12, ARHGEF17, ATF4, ATP6V1G1, AXIN2, B4GALT5, BCL2L11, BIRC5, BTK, CACNA1B, CAMK2D, CARM1, CASQ2, CCNA2, CD2AP, CD44, CDC25B, CDC42EP2, CDH12, CDH13, CDH19, CDK2, CDK6, CDK9, CEBPD, CLDN11, CLDN8, CLIP3, COL1A2, COL4A1, COL4A2, CRABP2, CREBBP, CSNK2A2, CTDSP1, CTNNB1, DDIT3, DDIT4, DDX11, DGKK, DHX8, DHX9, DOK2, DVL2, ECT2, EEF1A1, EFNA4, EGFR, EIF4EBP1, ELMO1, EN1, EPAS1, ERBB2, FAR2, FGF19, FGR, FMNL3, FN1, FNBP1, FOS, FOXO1, FOXO3, FZD3, GAB2, GADD45A, GADD45G, GATA3, GDF6, GIPC1, GNAI1, GNAO1, GNAQ, GNB2, GNG11, GYPC, H2BC11, H2BC5, H2BC9, H4C2, HDAC1, HDAC2, HLA-G, HLCS, HS3ST3A1, HSD11B2, IGF2BP1, IQGAP1, IQGAP2, ITGA1, ITPR2, ITPR3, JUN, KCNQ2, KIT, KLK3, LAMA3, LCK, LEF1, LLGL1, LRP5, MAD1L1, MAGI2, MAOA, MAPK9, MAPKAP1, MAPT, MET, MFNG, MLH1, MRAS, MSH6, MTMR2, MTMR4, NCOR1, NCOR2, NEDD4L, NFATC3, NGEF, NHLRC1, NKD1, NKD2, NOTCH4, OBSCN, OPRK1, PARD3, PDE1A, PDGFA, PDGFB, PDPK1, PFN1, PGA5, PHLPP1, PIK3CA, PIK3R1, PIK3R2, PIK3R3, PIP5K1B, PKM, PLA2G3, PLCB1, PLCG1, PLXNB1, PPP1R15A, PRIM1, PRKAR1A, PRKAR1B, PRKCA, PRKCQ, PTK2, RAB38, RAB7A, RAF1, RAP1B, RASA1, RBP1, RGL1, RHOD, RIN3, RPL21, RPL39, RPS10, RRAS, SEMA4D, SENP2, SERPINB9, SGK2, SHC1, SHC4, SKI, SLC1A3, SLC3A2, SMAD2, SMAD3, SMARCA2, SNX4, SOAT1, SORBS1, SRC, SREBF2, ST6GALNAC3, ST8SIA4, STAM, STAT1, STAT3, TAB1, TCF7L2, TERF2IP, TFAP2C, TFAP2E, TGFA, TGFB2, TGFBR2, TLR4, TP53, TXNIP, ULK1, WNT3, WNT4, WNT7A, WNT8A, ZNF143, ZNF274, ZNFX1, ZSCAN25

Column: 427_2023_709_MOESM4_ESM.xlsx-SOX2_targets_enrichment-Unnamed_35
Caption: goal, we first performed enrichment analyses on the lists of the known targets of **4**  Supplemental data file 4. GO analyses of TFs KLF4, MITF, NR3C1, and SOX2. (XLSX 2673 kb)
Genes (212): ADA, ADAM17, ADAMTS18, ADCY1, ADCY4, AGO2, AGRN, AGTR1, AKAP1, AKT1S1, ALOX15, ANAPC1, APC, ARF3, ARHGAP32, ATF3, ATM, ATP8B2, AXIN2, BAIAP2, BCL2, BHLHE40, BIRC6, BMP4, CACNA1A, CACNA2D3, CACNB2, CAMK2B, CAMK2D, CCNE1, CCNE2, CDH11, CDH15, CEMIP, CHMP7, CLDN19, CLDN5, CLDN7, COL11A2, COL4A2, COL4A3, COL5A1, COPS5, CREBBP, CTBP2, CTDSP2, CUL1, CYCS, CYTH3, DBN1, DCX, DHX9, DNM1, DNM2, EDAR, EIF4E1B, ELMO1, EPAS1, EPHB4, ERCC6, F2R, FASN, FER, FGF18, FGF19, FGF20, FGR, FKBP1A, FNDC3A, FOS, FOXG1, FOXO1, FOXP2, FZD5, FZD8, GAB1, GADD45B, GATA3, GNG10, GNG12, GRB2, GSTP1, H2BC13, H2BC3, HCK, HDAC2, HLA-E, HPN, IDO2, IFNG, IGF1, IL23A, IQGAP1, IQGAP3, ITGB3BP, ITPR1, ITPR2, ITPR3, JUN, KAT2B, KIF20A, KRAS, KRT7, LPAR4, LRP5, LTBP1, MAML3, MAP2, MAP2K7, MAPK1, MAPK10, MAPK9, MAPKAPK5, MBTD1, MDM2, MED23, MED4, MMP11, MSH6, MYO1E, NCOR1, NFKBIA, NGEF, NINJ1, NKD2, NOD1, NOTCH1, NUP93, PARD3, PDGFA, PDGFB, PEX11A, PFN1, PIK3CA, PIK3R1, PIK3R2, PIK3R3, PIP5K1C, PLCB4, PLCG2, PLEC, PLEKHG6, PORCN, POU2F1, POU5F1, PPARD, PPP1R12B, PRKAR1A, PRKCA, PRKCE, PRKCQ, PRKCZ, PRKDC, PSEN2, PSMD11, PTK2, PXN, RAB5A, RAB5B, RAB7A, RAF1, RHBDD2, RHOA, RNASEH2A, RNF6, RNMT, RPL21, RPS10, RRAGD, SDC4, SEMA6A, SEMA6D, SENP1, SET, SETBP1, SFRP4, SH3BP2, SHC1, SHC3, SHC4, SHMT2, SLC1A4, SLC1A5, SLC25A1, SMAD1, SMAD3, SMAD6, SNX1, SRC, SRGAP1, SSTR1, ST8SIA4, STARD8, STAT3, TBL1X, TGFA, TIAM1, TP53, TRAF4, TRAF6, TRIB3, TRIP10, TTK, ULK1, UNC5B, VANGL1, VIM, WNT10A, WNT11, WNT4, ZC3HAV1, ZNF274

Column: 427_2023_709_MOESM4_ESM.xlsx-SOX2_targets_enrichment-Unnamed_36
Caption: goal, we first performed enrichment analyses on the lists of the known targets of **4**  Supplemental data file 4. GO analyses of TFs KLF4, MITF, NR3C1, and SOX2. (XLSX 2673 kb)
Genes (204): ABCB7, ADAM17, ADCY3, ADCY4, ADCY7, ADH7, AEBP2, AGTR1, ALAS1, ANAPC1, ANLN, APC, APEX1, ARAP2, ARC, ARF4, ARHGEF26, ATP6V1G1, BCL2L11, BMP2, BMP7, CACNA1A, CACNA2D4, CACNB3, CAMK2B, CARM1, CAV2, CBX3, CCNB2, CCNE1, CCNE2, CDC42EP1, CDH10, CDH12, CDH13, CDH18, CDK1, CFTR, CLDN19, CLDN4, CLDN7, CLOCK, CNOT10, COL17A1, COL2A1, COL4A1, COL4A6, CREBBP, CRY1, CTBP2, CTNNB1, CUL1, CXCL12, DDIT3, DDIT4, DDX11, DDX5, DHH, DIAPH1, DKC1, DKK1, DLL1, DMTF1, DNM3, EDAR, EFNB2, EGFR, EGR2, EPB41, EPHB3, ERBB2, EREG, FGF18, FGF19, FUCA1, FYN, FZD1, FZD5, GAB1, GAB2, GADD45A, GADD45G, GATA3, GNAI2, GNG11, GRB2, GRIN2A, GSC, H2BC12, H2BC3, H2BC5, HCK, HDAC1, HDAC2, INF2, IQGAP1, ITGA5, ITPR1, ITPR2, JUP, KALRN, KIF20A, KIF20B, KITLG, KLK3, KRAS, LIMK2, LPAR4, MAGED1, MAP2K6, MAPK1, MAPK9, MAPKAPK5, MDM2, MED4, MET, MORF4L1, MSH2, MSH6, MVD, MYT1, NCOR1, NCOR2, NFATC2, NGEF, NOTCH1, NRN1, NUP93, OXA1L, PAK1, PDE1B, PDGFA, PDGFB, PIK3CA, PIK3R1, PIK3R2, PIK3R3, PIP5K1C, PLA2G3, PLA2G6, PLCB1, PLCG1, PLCG2, PORCN, POU3F2, PPARA, PPARG, PPM1J, PRKAR2A, PRKCA, PRKCQ, PRKCZ, PSEN2, RAB11FIP1, RAB11FIP4, RAB5B, RAB7A, RAD21, RAF1, RETN, RGS18, RHOA, RHOB, RIN2, RNASE4, RPL23, SCN4A, SEMA4D, SERPINB13, SFSWAP, SHC1, SHC3, SKI, SLC1A7, SLC26A2, SLC3A2, SLC9A1, SMURF1, SQSTM1, SRC, TBL1XR1, TCF7, TCF7L1, TCF7L2, TGFA, TGFB2, TGFBR2, TGFBR3, TIAM1, TNIK, TRAF6, TRIB3, UBR5, ULK1, VAV2, WNT10A, WNT11, WNT5A, ZEB2, ZFHX3, ZNF14, ZNF23, ZNF273, ZSCAN25

Column: 427_2023_709_MOESM4_ESM.xlsx-SOX2_targets_enrichment-Unnamed_37
Caption: goal, we first performed enrichment analyses on the lists of the known targets of **4**  Supplemental data file 4. GO analyses of TFs KLF4, MITF, NR3C1, and SOX2. (XLSX 2673 kb)
Genes (215): ACTN4, ADAM17, ADAMTS17, ADCY4, ADCY7, ADRB1, ALDH1A3, ALG10B, APEX1, APH1A, ARF6, ARHGAP10, ARHGAP32, ARHGEF19, ARHGEF28, ARHGEF3, ATF3, BIRC5, BLVRA, BMP4, CACNA1D, CACNB4, CARD11, CAV1, CAV2, CCNE1, CCNE2, CCNG1, CDC45, CDH13, CDX4, CFTR, CHD9, CLDN3, CLDN7, COL4A1, COL4A3, COL4A5, COL4A6, CSNK2A2, CTNNB1, CUL1, CUL5, CYP39A1, DEPDC1B, DGKH, DHCR7, DLX5, DNM1, DOCK1, DOK2, DVL2, EFNB3, EML4, EPS15, ERBB3, EXOC4, FBLIM1, FBXL3, FGF18, FKBP5, FOS, FOXO1, FOXO3, FUZ, FZD2, GADD45G, GATA2, GDF5, GNAI2, GNAQ, GNB5, GOPC, GRK5, H2BC5, H3C1, H4C16, HDAC1, HDAC2, HDAC9, HPN, HS3ST3A1, ICOS, ID2, IFNG, IL6, INHBB, IQGAP2, ITGA1, ITGA5, ITPR2, ITPR3, JAG1, JUN, KIF20B, KIT, KRAS, LAMA2, LCK, LEF1, LLGL1, LYN, MAD1L1, MAGED1, MAP3K1, MAPK1, MAPKAP1, MDM2, MED25, MET, MMP13, MNAT1, MSH2, MYCN, NAV3, NCOR2, NEDD4L, NEURL1, NFATC3, NKX2-1, NLK, NOD2, NPHS1, OBSCN, PBX3, PDE1B, PDGFA, PDGFB, PDHB, PDIA4, PHLPP1, PIGN, PIK3CA, PIK3R1, PIK3R2, PIK3R3, PIP5K1A, PLA2G3, PLCG1, PLCH1, PLEC, POLR3GL, POU3F2, PPARG, PPM1A, PRKCZ, PRKDC, PTGS2, PTK2, RAB31, RACGAP1, RAF1, RAI1, RAP1B, RAP1GAP, RASGRP1, RBBP7, RCC2, RETN, RFNG, RGS17, RGS18, RIN2, RNMT, RPL21, RPL22, RPL23, RPS6KC1, RRAS, RUNX2, RUNX3, SCN1A, SCN3A, SDC4, SEMA6D, SERPINB13, SGK1, SHC1, SHC3, SHC4, SLC1A5, SLC7A1, SLC9A1, SMAD2, SMAD3, SMO, SMURF1, SNURF, SOX13, SPINT1, SPRY2, SRC, TBC1D4, TCF7, TCF7L2, TEC, TEK, TEX264, TGFA, TGFBR2, TIAM1, TNFRSF21, TP53, TRIB3, UBB, VAMP3, VAV2, WDR77, WIF1, WNT11, WNT3, WNT7A, WT1, XRN2, ZNF274

Column: 427_2023_709_MOESM4_ESM.xlsx-SOX2_targets_enrichment-Unnamed_38
Caption: goal, we first performed enrichment analyses on the lists of the known targets of **4**  Supplemental data file 4. GO analyses of TFs KLF4, MITF, NR3C1, and SOX2. (XLSX 2673 kb)
Genes (211): AANAT, ABL1, ACTC1, ACTR3B, ADCY2, ADCY3, AGPAT2, AIRE, ANP32A, APC, ARAP3, ARF6, ARHGEF39, ARHGEF4, ATF4, BAMBI, BCL2A1, BCR, BIRC6, BMP2, BTC, CACNA1D, CACNB2, CALM1, CAMK2B, CAMK2D, CDC42EP3, CDC7, CDH11, CDH15, CDK2, CDK6, CDK8, CHST10, CLDN12, COL17A1, COL4A2, COL4A3, COL6A1, COX20, CREBBP, CSNK2A2, CSTF3, CYCS, DAAM1, DDIT3, DDX11, DIAPH1, DLL1, DOCK1, DPEP3, DTX4, DVL2, EFNA5, EGF, EGFR, EGR1, EIF4E1B, EML4, EPHA1, EPHA4, ERBB4, EREG, FAS, FBP1, FHIT, FHL2, FOXO3, FRS2, FZD5, FZD8, GAB2, GADD45A, GATA2, GNA13, GNAQ, GNE, GNG12, GNG13, GRB2, GRIA1, GRK4, H2BC5, H4C7, HCLS1, HDAC1, HDAC2, HDAC6, HMGA2, IFI27, IFNG, IL2RG, IL6ST, INHBA, INHBC, INPP4B, IQGAP3, IRF1, ITGA9, ITPR2, ITPR3, JUN, KLK3, KNG1, LAMA1, LAMA2, LAMA4, LARP4, LEF1, LEP, LIMK2, LLGL1, LPAR4, LRP5, LSM4, MAGED1, MAML3, MAP2K7, MAPK1, MAPK4, MAPKAPK3, MDM2, MGST2, MSH6, MTMR4, MTMR9, MYO6, NCOR1, NCSTN, NDRG4, NEDD4L, NLK, NR2C2, NR5A2, NUP93, ORC1, OTX2, PDE1A, PDE1B, PDGFA, PDGFB, PDGFD, PFN2, PIK3CA, PIK3R1, PIK3R2, PIK3R3, PKN2, PLA2G5, PLCB1, PLSCR1, PMAIP1, POM121, POU5F1, PPARA, PPARGC1A, PRKAR1A, PRKCA, PRKCQ, PRKCZ, PSMF1, PTGS2, PXN, RAB4A, RAB7A, RAF1, RANBP10, RASA1, REST, RGS17, RHOA, RIN2, RNF6, RPL22, RPLP1, RRAS, SHC1, SHC3, SKIL, SLC26A1, SLC7A2, SLC9A1, SMAD1, SMAD3, SOX14, SPTBN1, SRI, TAF1B, TBC1D4, TCEAL1, TEK, TGFA, TGFB2, TH, TJP1, TP53, TRAF6, TRIM13, UBA3, UBC, ULK1, UPF3B, VAV2, VDAC3, VPS28, WIF1, WRAP53, WT1, YAP1, YES1, ZNF26

Column: 427_2023_709_MOESM4_ESM.xlsx-SOX2_targets_enrichment-Unnamed_39
Caption: goal, we first performed enrichment analyses on the lists of the known targets of **4**  Supplemental data file 4. GO analyses of TFs KLF4, MITF, NR3C1, and SOX2. (XLSX 2673 kb)
Genes (209): ABL1, ACVR1B, ADCY2, ADCY3, ADCYAP1, AGPAT2, AIMP1, ALDH1A1, ANAPC10, APC, ARHGEF1, ARHGEF18, ARHGEF3, ATG7, BCAR1, BCL2, BHLHE40, BLM, CACNA1D, CACNB3, CALM1, CAMK2D, CAV1, CCNE1, CD2BP2, CDCA8, CDH12, CDH15, CDH18, CDK2, CDK6, CFTR, CLDN12, CLDN14, CLOCK, CMPK1, COL11A1, COL4A3, COL4A6, CSF2RA, CSNK1D, CSNK1G2, CSTF2, CTNNB1, CUL1, DDIT3, DDIT4, DEPDC1B, DIAPH3, DLL1, DLL4, DOK2, DVL2, EGFR, ELMO1, EPB41, EPHA7, ERBB2, FAS, FBLIM1, FER, FGF13, FGF20, FGFR3, FHIT, FOXO1, FOXO3, FRS2, FZD3, FZD5, FZD8, GATA3, GDF6, GFUS, GNA14, GNAI1, GNAS, GNG10, GNG11, GPR137B, GRB2, GRIA2, GRK6, H2BC12L, H4C8, HDAC7, HLTF, IL2RG, IL6ST, IQGAP3, IRAK1, ITGA1, ITGA9, ITPR3, JUN, JUP, KCTD3, KRAS, LAMA1, LARS2, LCK, LDHC, LRP5, MAP2K6, MAPK1, MAPK10, MAPK9, MAPKAP1, MAPT, MAX, MET, MGRN1, MLKL, MRPL38, MTMR1, MYH9, NCOR1, NFAT5, NFATC4, NFE2L2, NFKBIA, NKD1, NLK, NNMT, NOTCH4, NR2F2, NR2F6, PARD6G, PDGFA, PDGFB, PDGFC, PFN2, PIK3CA, PIK3R1, PIK3R2, PIK3R3, PIP5K1B, PLA2G5, PLA2G6, PLCB1, PLCG1, PLCG2, PMAIP1, POLR2E, PORCN, PRKAG2, PRKCA, PRKCZ, PRKDC, PSEN2, PSMD11, PVALB, RAF1, RALGDS, RAP1B, RAPGEF4, RARA, RASA1, RGS14, RHOB, RPL22, RPL23, RRAS, RXRA, SCN3A, SCNN1A, SDC3, SDC4, SEC24D, SHC1, SLC1A7, SLC5A1, SLC7A3, SLC9A1, SMAD2, SMAD3, SMAD5, SMO, SOAT1, SORBS1, SP3, SPTBN1, SPTBN2, SQSTM1, ST3GAL4, SULT2B1, TBL1XR1, TCF7L1, TGFA, TGFB2, TIAM1, TP53, TRAT1, TRIP6, TXNIP, TYRO3, TYRP1, UBC, UHMK1, ULK1, VDAC1, VPS28, WNT3, WNT4, WNT8A, WWTR1, ZFPM2, ZNF273, ZWINT

Column: 427_2023_709_MOESM4_ESM.xlsx-SOX2_targets_enrichment-Unnamed_40
Caption: goal, we first performed enrichment analyses on the lists of the known targets of **4**  Supplemental data file 4. GO analyses of TFs KLF4, MITF, NR3C1, and SOX2. (XLSX 2673 kb)
Genes (210): ABL1, ABL2, ACOX1, ACVR2A, ADCY1, ADCY2, ADH7, ADNP, ADRB2, ALOX5AP, APC, ARAP1, ARHGAP10, ARHGAP27, ARHGEF1, ARHGEF4, ASIC4, ATF3, ATF4, ATM, BAIAP2, BCL2L11, BCL6, BCR, BIK, BIRC5, BLK, BMP4, BPTF, CACNA1C, CACNB4, CDH12, CDH13, CDK1, CDK5, CDK9, CDKN2B, CDX1, CFTR, CHI3L1, CLDN19, CLDN4, CLDN8, COL11A2, COL4A1, COL4A3, COL8A1, COPS4, COX16, CREB5, CSNK2A2, CUL2, CXXC4, DAAM1, DIAPH3, DLL4, DNAAF3, DVL2, E2F3, EFNA4, EFNA5, EGFR, EI24, ERBB3, ERCC5, FAIM, FES, FGF17, FGFR1, FGFR2, FGFR3, FOXO1, FZD3, FZD7, GADD45G, GDF3, GNA15, GNAS, GNG10, GNG13, GRB2, GRN, H3C1, H4C9, HCK, HCLS1, HDAC1, HDAC9, IDUA, IQGAP1, ITPR3, KALRN, KANSL1, KNG1, KRAS, LAMA1, LAMA3, LAMA4, LDHB, LTBP1, LYN, MAOA, MAP2K6, MAP3K1, MAPK1, MAPK9, MAPKAP1, MAPKAPK5, MBTPS2, MED16, MET, MGST2, MRPL39, MSH2, MTMR1, MUC20, MYH9, MYL1, NFATC3, NKD2, NKX2-1, NLK, NR2C2, NTNG1, OBSCN, PAK1, PARD6B, PDE1A, PDE1B, PDGFA, PDGFB, PDGFC, PI4KA, PIK3CA, PIK3R1, PIK3R2, PIP5K1A, PIP5K1C, PLA2G10, PLCB1, PLCB4, PLCD3, PLCG2, PLSCR1, POT1, PPIH, PRDX2, PRKAR1B, PRKCA, PRKCQ, PRKCZ, PRKD3, PRRC2B, PSMF1, PTGS2, PTK2, PTPRB, RAF1, RAP1B, RASA1, RDH11, RGS14, RGS16, RHOA, RHOQ, RPL27, RRAS, RXRA, SDK2, SHC1, SHC3, SHC4, SKIL, SLC7A1, SLC9A1, SMAD2, SMAD3, SMAD6, SMURF1, SOCS3, SPTBN1, SQSTM1, SRC, SRSF1, ST3GAL5, STARD13, STXBP1, STXBP2, TALDO1, TCF4, TCF7, TEC, TFAM, TFDP1, TFF3, TGFA, TMEM87A, TNIK, TNRC6A, TP53, TRIB3, TSHZ1, TTK, UNC5C, WNT10A, WNT3, WNT4, WNT8A, ZNF143, ZNF23

Column: 427_2023_709_MOESM4_ESM.xlsx-SOX2_targets_enrichment-Unnamed_41
Caption: goal, we first performed enrichment analyses on the lists of the known targets of **4**  Supplemental data file 4. GO analyses of TFs KLF4, MITF, NR3C1, and SOX2. (XLSX 2673 kb)
Genes (198): ACOT2, ADCY1, ADCY2, ADCY7, AGER, AGPAT5, AKT1S1, ALOX15, APC, ARFGAP3, ARHGAP26, ARHGEF1, ARL2, ATF4, BCL2L11, BHLHE40, BMP5, BMP7, BRF2, BTC, CACNA1B, CACNA1C, CAV1, CDH15, CDH19, CDKN2C, CFB, CLDN19, CLK1, CMTM2, COL11A2, COL4A5, COL4A6, COPS6, COPS7A, CREBBP, CSTF2T, CTNNA1, CTNNB1, CUL1, CYCS, DEPDC1B, DES, DHFR, DLC1, DRD1, E2F3, EGFR, EGR2, EIF1, EIF2AK2, EIF4E1B, EIF4EBP1, ERBB4, FES, FGD1, FGFR2, FKBP5, FMNL2, FOXO1, FOXO3, FYN, FZD1, FZD6, GATA2, GATA3, GATA6, GBX2, GNA15, GNAI1, GNG10, GNG13, GRB2, GRIN2A, H4C1, H4C11, HDAC1, HDAC2, HDAC6, HRH1, HTT, ICOS, IFNAR1, IL6, INHBA, IQSEC2, IRAK1, ITPR1, KCNIP4, KITLG, KRAS, LAMA3, LEF1, LLGL1, MAML3, MAPK1, MAPK9, MAPKAP1, MAPKAPK5, MAPT, MAX, MDM4, MED18, MET, MKNK1, MT1H, MTMR2, MTMR4, NANOG, NEDD4L, NFIB, NKD1, NKX2-2, NOTCH1, NUP88, NUP93, PARD3, PDGFD, PFKFB1, PFKP, PIGZ, PIK3CA, PIK3R1, PIK3R2, PIK3R3, PIP5K1B, PKMYT1, PKP1, PLA2G6, PLCD4, PLCG1, PLCG2, PLIN2, PLXNA2, PPARG, PRDX1, PRKAR1A, PRKCA, PRKCQ, PRKCZ, PSAP, PTK2, PTPN2, PTPRB, PXN, RAB7A, RACGAP1, RAD21, RAF1, RAP1B, RAP1GAP, RASA1, RGS16, RHOB, RPL21, RPL22, RRAS, RXRA, RXRG, SDC3, SHC1, SHMT2, SLC17A5, SLC7A2, SLC9A1, SMAD2, SOCS3, SOX11, SP3, SQSTM1, SRC, STK4, STXBP2, TAGLN, TCF7L1, TCF7L2, TERF2IP, TEX2, TFDP2, TGFA, TGFB2, THBS1, TJP1, TMEM87A, TNFRSF11B, TNKS, TNRC6B, TP53, TRIB1, TRIB2, TRIB3, VASP, VDAC1, WNT11, WNT3, WNT4, WNT7B, WNT8A

Column: 427_2023_709_MOESM4_ESM.xlsx-SOX2_targets_enrichment-Unnamed_42
Caption: goal, we first performed enrichment analyses on the lists of the known targets of **4**  Supplemental data file 4. GO analyses of TFs KLF4, MITF, NR3C1, and SOX2. (XLSX 2673 kb)
Genes (202): ABCB1, ABCG2, ACOT1, ADCY1, ADCY7, ANAPC10, APC, ARF6, ARHGAP24, ARHGEF1, ARHGEF3, ASIC5, ATF3, ATG7, ATM, BAG1, BAZ2A, BCAR1, BCL2, BCL9, BECN1, BID, CACNA1B, CACNA1C, CACNA1I, CCL2, CCNB2, CDCA8, CDH10, CDH13, CDH18, CDH24, CDK5, CDK6, CDK9, CDKN2B, COL17A1, COL4A5, COL8A1, COPS5, COPS7A, CSNK1E, CTNNB1, CUL1, CYCS, DAAM1, DDIT4, DEPDC7, DLL1, DVL2, DYNC1LI1, E2F3, EFNA4, EGFR, EHD1, ELMO3, ERBB2, ERBB3, FER, FGF12, FGF19, FGFR1, FKBP4, FN1, FOXO1, FOXO3, FPR2, FSTL1, FZD1, FZD2, FZD9, GATA2, GATA6, GDF5, GNAI2, GNB2, GRB2, GRK5, H4C3, HDAC1, HDAC7, HMMR, HMOX1, IFNAR1, IGSF5, IL6ST, INHBA, INHBE, IQSEC1, IRAK1, IRF1, IRF9, ITGA5, ITPR1, JAG1, JUN, KAT6A, KCNQ1, KIT, KRAS, LAMA3, LAP3, LCP1, LRP5, MAPK1, MAPKAP1, MED17, MED4, MNAT1, MRPL36, MTMR4, NEDD4L, NF1, NFATC2, NGEF, NKD2, NOTCH1, NRIP1, PAK1, PARD3, PARD6G, PDE1A, PDGFA, PDGFB, PDGFC, PDGFD, PFKFB1, PFKFB4, PIK3C3, PIK3CA, PIK3R1, PIK3R2, PIK3R3, PIP5K1C, PLA2G6, PLCB1, PLCG1, PLCG2, PLCH1, PLIN2, PLXNA1, PLXNB3, POLA1, POU2F1, PPARA, PPARGC1A, PPFIBP2, PRDX1, PRDX2, PRKAR1B, PRKAR2A, PRKCZ, PSEN2, RAB7B, RAF1, RALGDS, RASGRP3, RBBP7, RDH10, RHOA, RPS27L, RRAS, RTN4, RXRA, RXRG, SDCBP, SHC1, SHC3, SHMT2, SLC17A6, SLC9A1, SMAD1, SMAD3, SMAD6, SNAI1, SNAI2, SOCS3, SPTBN2, SQSTM1, SRC, ST3GAL6, ST8SIA2, TALDO1, TCF7, TCF7L2, TGFA, TNRC6B, TP53, TTK, U2AF1, UNC5A, VAMP3, VAV2, WNT10A, WNT11, WNT3, WNT4, WNT7A, WWTR1, ZNF26, ZNF395, ZSCAN25

Column: 427_2023_709_MOESM4_ESM.xlsx-SOX2_targets_enrichment-Unnamed_43
Caption: goal, we first performed enrichment analyses on the lists of the known targets of **4**  Supplemental data file 4. GO analyses of TFs KLF4, MITF, NR3C1, and SOX2. (XLSX 2673 kb)
Genes (201): A2M, ABL2, ACKR3, ADCY1, ADCY4, AJUBA, ALDH7A1, ANAPC10, APC, APH1A, ARHGAP23, ARHGEF1, ARHGEF3, ASAP1, ATF3, ATF4, ATM, ATP6V1A, ATP8B2, BCL2A1, BCL2L1, BCL2L11, BIRC5, BMP7, BRIP1, CACNA1A, CAMK1, CAV2, CCNB2, CD47, CDCA8, CDH19, CDK1, CDK2, CDKN2B, CLDN7, COL4A3, CRABP2, CTNNB1, CYTH3, DHDDS, DKK1, DOCK1, DYNC1LI2, EGFR, EGR1, EIF4EBP1, EPB41, EPHA1, ERBB4, FES, FGF10, FGF18, FGF20, FLNC, FOXO3, FSTL3, FZD1, FZD2, FZD3, FZD5, FZD8, FZD9, GABARAP, GATA3, GATA5, GATA6, GJB2, GNAI1, GNB2, GNG12, GNG4, GNS, GRB2, GRIN2A, GRK4, H2AC18, H2BC5, H3C14, H4C1, HACD2, HBEGF, HDAC1, HDAC9, HES3, HNRNPC, HS3ST3A1, INHBC, IQGAP1, IRAK1, IRF1, ISL1, ITGA5, ITGB3BP, ITPR1, ITPR2, JAG1, JUP, KCNA3, KCNMB2, KLHL13, KLK3, KRAS, LAMB3, LDHAL6B, LDHD, LMNA, LMX1B, MAFB, MAP2K7, MAPK1, MAPK9, MATN3, MBP, MED12, MET, MLLT10, MOV10, MRPL37, MTMR7, MUC1, MYCBP2, MYH9, NEDD4L, NGEF, NGFR, NOS1AP, NTF3, NUP93, OBSCN, P2RY2, PAK6, PARD6B, PCK2, PDE1A, PDGFC, PDGFD, PFKFB3, PFKFB4, PIK3R1, PIK3R2, PIK3R3, PKMYT1, PLA2G6, PLBD1, PLCB1, PLCG1, POM121, PPARG, PPM1J, PRDX1, PRKAR1A, PRKCZ, PRPF8, PSMF1, PTGS2, PTK2B, PTPN6, PTPRB, RAB11FIP4, RACGAP1, RAF1, RALB, RANBP10, RAP1B, RASGRP1, RDX, RPL29, RRM1, RXRG, SDC1, SDC4, SDCBP, SGK1, SGK3, SHC1, SLC15A3, SLC25A4, SLC7A3, SMAD3, SMAD6, SMAD7, SOD2, SPTBN1, SRC, SRMS, SSB, STEAP1, STIP1, SULT1A1, TCF7L1, TCF7L2, TFAP2A, TIAM1, TP53, UNC5B, VAPB, VASP, WNK1, WNT4, WNT8A

Column: 427_2023_709_MOESM4_ESM.xlsx-SOX2_targets_enrichment-Unnamed_44
Caption: goal, we first performed enrichment analyses on the lists of the known targets of **4**  Supplemental data file 4. GO analyses of TFs KLF4, MITF, NR3C1, and SOX2. (XLSX 2673 kb)
Genes (185): ABCA4, ABCB1, ABL1, ACVR1C, ADCY4, ADCY7, ALOX5, ANAPC10, AREG, ARF6, ARHGAP10, ARHGEF3, ARHGEF4, ATF4, BAG1, BCL2, BMF, BMP4, BRF1, CAB39, CACNA1A, CACNA1D, CAV2, CD28, CDH11, CDH15, CDK19, CDKN2B, COL4A6, COL9A3, COPS2, CREBBP, CTNNA1, CTNNB1, CXCL12, DDIT3, DKK1, DKK2, DLC1, DLL4, DOCK1, DSC2, DVL2, DYNC1LI1, EGFR, ERBB2, ERBB3, FGFR1, FGFR3, FKBP5, FOXO1, FOXO3, FYN, FZD1, FZD7, FZD8, GABARAP, GADD45B, GIGYF2, GNA11, GNA13, GNAI1, GNG10, GNG11, GNG12, GNS, GRB2, GRIN2A, GRK6, GYPC, H2AC20, H4C4, HBEGF, HDAC4, HDAC6, HOMER2, HRH1, ID2, INHBB, IQGAP2, IRAK1, IRF6, ITGB3BP, ITPR1, JUN, LAMB4, LHX1, LMX1B, LYN, LYPD3, MAML3, MAPK1, MAPK10, MAPK4, MAPK9, MAX, MDM2, MED14, MEF2D, MET, MRPL13, MSX1, MXD1, NCSTN, NEDD9, NF1, NFATC3, NGFR, NOTCH1, NOTCH4, NR4A3, NRIP1, ORC4, PAK1, PAPSS2, PBX3, PDGFA, PDGFB, PDGFC, PFKFB3, PFN1, PIK3R1, PIK3R2, PIK3R3, PIP5K1A, PIP5K1C, PKN2, PLCD3, PLCG1, PLCG2, PLXNB3, PORCN, PPARA, PPARGC1A, PPID, PPM1G, PRDX2, PRKAR2A, PRKCZ, PRKD2, PTHLH, RAF1, RALGDS, RASGRP3, RDH16, RPL23, RPL28, RRAGA, RRM2, RTN4R, SDC3, SEC14L1, SHANK2, SHC1, SHMT2, SLC15A4, SLC25A26, SMAD3, SMAD5, SMURF1, SNAI1, SNAI2, SNX5, SOCS3, SPOCK1, SPRY1, SQLE, SRC, SRGAP3, STAG1, TCF7, TCF7L2, TGFB2, TP53, TP73, TRERF1, UBB, UGCG, VANGL1, VASP, VAV2, VDR, WNT10A, WNT3, ZNF23

Column: 427_2023_709_MOESM4_ESM.xlsx-SOX2_targets_enrichment-Unnamed_45
Caption: goal, we first performed enrichment analyses on the lists of the known targets of **4**  Supplemental data file 4. GO analyses of TFs KLF4, MITF, NR3C1, and SOX2. (XLSX 2673 kb)
Genes (184): ABHD8, ACVR2A, ADCY1, ADCY7, APC, APOE, ARHGAP32, ARHGEF1, ARHGEF4, ASAP2, ATF3, ATF4, BCAR1, BCL6, BCOR, BLM, BMP2, CACNA1A, CACNA1C, CADM3, CAV1, CAV2, CBX3, CCNB2, CDC7, CDH18, CDH24, CLDN12, CLOCK, COL4A5, CRABP2, CREBBP, CRHR2, CSNK2A2, CTNNB1, CUL1, CYCS, DEPDC1B, DYNC1LI2, EGFR, EIF2AK3, EPAS1, ERBB2, ERBB3, ERBB4, EZH1, EZH2, FBXW2, FGD1, FGD4, FGF20, FGFR2, FLRT2, FN1, FOXN3, FOXO1, FOXO3, FZD1, FZD3, FZD5, GABARAP, GAPDH, GATA2, GNA11, GNAI1, GNAI2, GNB5, GNG11, GNG13, GRB2, GRIN2A, HDAC7, HMOX1, HRH2, IGF1, IL6ST, IQGAP1, IRAK1, ITGA9, ITPR1, ITPR2, ITPR3, JUN, KCNMB4, LAMB3, LEF1, LRRC4C, MAGEH1, MAP2K6, MAP2K7, MAPK1, MAPK4, MATN2, MAX, MDM2, MED13, MET, MTMR4, MUC2, MYH14, MYH9, NCSTN, NEU4, NFATC2, NOTCH4, NSMAF, NXF1, OAZ1, ORC6, PAK6, PAPPA, PARD6G, PATZ1, PBX1, PCBP4, PDGFB, PHB1, PI4KA, PIGV, PIK3R1, PIK3R2, PIK3R3, PLA2G3, PLCD4, PLCG1, PLCG2, PLXNB1, PPARGC1B, PRDX1, PRDX2, PRKAR2A, PRKX, PTK2, PTPN6, RAF1, RALB, RANBP10, RAP1B, RRAS, S100P, SCN10A, SCN7A, SCO1, SDC4, SGK1, SLC17A5, SLC27A2, SLC38A2, SLC9A1, SMAD2, SMAD3, SMAD7, SMYD2, SNAPC5, SOCS3, SPOCK1, ST3GAL1, STAG2, STAM, STAT5A, STAT6, STXBP1, TCF7, TCF7L1, TFAP2A, TGFB2, TGOLN2, THBS2, TIAM1, TMEM106A, TNFRSF11B, TNK2, TP53, TRIB3, UBB, UBC, UCK2, VAMP3, VIM, WNT10A, WNT11, WNT3, WNT7B, ZNF274

Column: 427_2023_709_MOESM4_ESM.xlsx-SOX2_targets_enrichment-Unnamed_46
Caption: goal, we first performed enrichment analyses on the lists of the known targets of **4**  Supplemental data file 4. GO analyses of TFs KLF4, MITF, NR3C1, and SOX2. (XLSX 2673 kb)
Genes (183): ABCG2, ADCY3, ADCY4, ADCY7, AGO3, ARHGAP10, ATF3, ATM, BCAR1, BCL6, BCORL1, BLZF1, BMF, BMP4, BMP5, CACNA1B, CADM1, CALM1, CAV1, CCL2, CD44, CD99L2, CDC45, CDH12, CDK5, CFH, COL1A2, CREBBP, DAAM1, DDX5, DIAPH3, DKK3, DLL4, EGFR, EGR2, EIF4EBP1, ERBB2, ERBB4, FAR2, FGF13, FGF20, FGFR1, FLNC, FLRT3, FN1, FOXO1, FOXO3, FZD2, FZD3, FZD6, FZD7, GADD45A, GADD45B, GDF3, GNA12, GNA13, GNA14, GNAI2, GNG10, GNG13, GNG2, GRB2, H4C5, HMGCR, HMOX1, HSPA5, HTRA1, ID2, IFNAR1, IGSF3, INHBA, IQGAP1, IQGAP3, ITPR2, JUN, KALRN, KRAS, L1CAM, LCN2, LEF1, LYN, MAP2K6, MAPK1, MAPK4, MAPK9, MET, MYO6, NCAM1, NCSTN, NFATC4, NFKBIB, NLK, NOTCH1, NR2C2AP, NTF3, OAZ2, OBI1, ORC4, PAPSS1, PDE1A, PDGFA, PDGFB, PDGFD, PFN2, PIGY, PIK3R1, PIK3R2, PIK3R3, PIP5K1A, PIP5K1B, PKN2, PLA2G5, PLCG1, PLCG2, PLXNB1, PMAIP1, POLR3GL, POM121, PPARGC1A, PRDX1, PRKCZ, PTK2, PXN, RAB4A, RACGAP1, RAF1, RASGRP1, RDH11, RDH13, RFX6, RGS20, RHOU, RNF31, RPL22, RPL27, RPS6KC1, RRAGA, RRAGC, RXRA, SCN7A, SGK2, SHC1, SIN3B, SKAP2, SKI, SLC17A6, SLC25A4, SLC38A5, SLC9A1, SMAD1, SMAD7, SMARCA2, SMARCE1, SMURF1, SNAI2, SNAPC1, SPRY2, SPRY4, SRD5A2, SRGAP1, ST3GAL2, STAT5A, STAT6, TCF3, TCF7L1, TGOLN2, TJP2, TNFRSF21, TP53INP1, U2AF2, UBB, UBC, UBR5, UTRN, VANGL1, VASP, VTA1, WIF1, WNT11, WNT4, ZFHX3, ZNF26, ZNF274

Column: 427_2023_709_MOESM4_ESM.xlsx-SOX2_targets_enrichment-Unnamed_47
Caption: goal, we first performed enrichment analyses on the lists of the known targets of **4**  Supplemental data file 4. GO analyses of TFs KLF4, MITF, NR3C1, and SOX2. (XLSX 2673 kb)
Genes (183): A2M, ABL1, ADCY1, ADCY3, ADRB1, AGO4, AGRN, ANAPC10, ANKRD1, ARSJ, ATF4, ATM, ATP1A3, B3GALNT2, BCL2, BCL2L1, BCL2L11, BLOC1S3, BMP4, BMP7, BRPF3, CALM1, CCT6A, CD14, CDC42EP5, CDH19, CDKN1C, CHST11, CLDN19, CLOCK, COL1A2, COX7A1, CREBBP, CSF2RA, CYP2J2, DDA1, DDC, DDIT3, DEPDC1B, DHFR, DLL1, DLX5, DSC2, DVL2, E2F3, E4F1, EGF, EGFR, EGR3, EIF4EBP1, ELOC, ERBB2, ERLIN1, EXT1, EZH2, FGF20, FGFR1, FN1, FOXO3, FRS2, FYN, FZD1, FZD2, FZD3, FZD5, FZD6, FZD9, GADD45A, GATA3, GHRHR, GNA15, GNAI1, GNB2, GNB5, GNG4, GNG8, GRB2, GRIN2A, GSTM3, HBEGF, HDAC2, HDAC7, HOXB3, HPN, HPX, ID1, INHBC, INHBE, INSIG1, IQGAP1, IQGAP2, ITPR3, JAG1, JAKMIP1, JUN, JUP, KRAS, LAMB4, LCN2, LRP5, LYN, MALT1, MAP2K6, MAP2K7, MAPK1, MAPK15, MAPK9, MATN2, MBD2, MEF2D, MET, MTMR7, MUC20, MYH14, NCAM1, NF2, NFE2, NFKBIA, NGEF, NHERF1, NOXA1, ORC1, ORC6, PATZ1, PCF11, PDGFA, PDGFB, PDGFC, PDGFD, PIK3AP1, PIK3R1, PIK3R2, PIK3R3, PIP5K1A, PKIA, PLCG1, PLXNA4, POM121, PPARGC1A, PRKCZ, PRTG, PSMF1, PTK2, PTPN6, RAF1, RAP1B, RGS22, RHOQ, SCN3A, SCO1, SET, SFRP4, SHC1, SLC15A3, SLC38A4, SLC9A1, SMAD3, SOCS2, SP5, SRC, ST8SIA2, STAM, STAT1, STAT5A, STAT6, STK4, TCF7, TCF7L1, THBS1, TNK1, TP53, TP53BP2, TRA2B, TRIB3, TRPM7, UBB, UBC, VAMP3, VASP, VGLL4, WNT10A, WNT11, YAP1

Column: 427_2023_709_MOESM4_ESM.xlsx-SOX2_targets_enrichment-Unnamed_48
Caption: goal, we first performed enrichment analyses on the lists of the known targets of **4**  Supplemental data file 4. GO analyses of TFs KLF4, MITF, NR3C1, and SOX2. (XLSX 2673 kb)
Genes (182): ABCG2, ACACA, ADCY2, AGO1, AGO2, ANLN, APOB, ARF6, ARHGEF26, ATF4, BCL2L11, BID, CACNA1B, CACNA1D, CACNA1I, CADM3, CCDC88A, CCNB2, CDC42EP4, CDC45, CDH13, CDK2, CDK6, CDKN1B, CEP57, CGN, COPS8, CREBBP, CSTF1, DAB2, DECR1, DSEL, EGF, EGFR, EIF2AK2, EIF4EBP1, ERBB2, ERBB3, FBLN1, FERMT2, FGF20, FGFR3, FN1, FOXO1, FYN, FZD2, FZD5, FZD8, FZD9, GADD45A, GATA3, GBX2, GFUS, GHRHR, GNA13, GNA14, GNAI2, GPC4, GRK5, GTF2H1, H4C6, HBP1, HDAC2, HMGCR, HSPA2, ID3, IGF1, INPP5J, IQGAP2, IQGAP3, IQSEC2, IRAK1, ITGA9, JUN, KALRN, KCNJ3, KRAS, LAMB3, LAMB4, MAGED1, MAOA, MAP2K7, MAP3K3, MAPK1, MAPK12, MAPK4, MAPK9, MCL1, MDM2, ME1, MEF2D, MTMR1, MUC2, MYO6, NECTIN4, NF1, NFATC4, NGEF, NOTCH4, OBSCN, OGT, OPN3, ORC3, PAK3, PARVA, PDGFA, PDGFC, PIGX, PIK3R1, PIK3R2, PIK3R3, PIP5K1B, PIP5K1C, PLA2G6, PLCG1, PLCG2, PLEC, PLK3, PLXNA3, POLA1, PPARGC1A, PPP2R3C, PRDX2, PRKCA, PRKCQ, PRKDC, PTPN18, PTPN6, RAB5A, RACGAP1, RASGRP1, RCAN1, RDH11, RDX, RHOQ, RPL29, RRAGC, RRAGD, RRAS, RXRA, RXRG, SCN3A, SF3B4, SFRP1, SKIL, SLC12A2, SLC15A4, SLC19A2, SMAD1, SMAD3, SMAD5, SMAD7, SMARCD3, SMARCE1, SNAPC3, SPP1, SPTBN1, SRMS, ST3GAL4, STXBP1, SULT1A1, TCEAL1, TCF7L1, TCF7L2, TFPI, TGFA, TGFB2, THEM4, TJP2, TLR4, TP53, TP53BP2, TRERF1, TRPV2, TWF2, UBB, UBE2F, UBE2N, UBR4, VHL, YES1, ZNF273
